Paper: PMC10939263
Gene lists read by software from the paper's tables and supplementary files (Rummagene). Names were converted to human gene symbols, whatever the organism studied; row order is not kept.

Column: pone.0296230.s001.xlsx-SKAP1_mutants-SRC; pone.0296230.s001.xlsx-SKAP1_vs_SKAP2-SRC; pone.0296230.s001.xlsx-Two_Link2_motifs-SRC; pone.0296230.s001.xlsx-Validation-SRC
Genes (8): BLK, FGR, FRK, FYN, HCK, LCK, LYN, SRMS
